Paper: PMC5467133
Gene lists read by software from the paper's tables and supplementary files (Rummagene). Names were converted to human gene symbols, whatever the organism studied; row order is not kept.

Column: nat.2016.0650.nxml-Table-Target
Caption: distinct 2′MOE ASO sequences at various doses and in a variety of target populations (**Table 2**)  Disease Indications Tested in 2′-O-Methoxyethyl Antisense Oligonucleotide Phase 2 and Phase 3 TrialsAPOBAPOCIIILPAPTP1BGCCRGCGRFGFR4FXICRPTNFA
Genes (13): ANGPTL3, APOB, APOC3, CRP, F11, FGFR4, GCGR, ITGA4, LPA, NR3C1, PTPN1, TNF, TTR

Column: nat.2016.0650.nxml-Table-Targets
Genes (10): APOB, APOC3, CRP, F11, FGFR4, GCGR, LPA, NR3C1, PTPN1, TNF
